Paper: PMC4599806
Gene lists read by software from the paper's tables and supplementary files (Rummagene). Names were converted to human gene symbols, whatever the organism studied; row order is not kept.

Column: pgen.1005573.s004.xlsx-Sup3_SNPs_JPS-Unnamed_2; pgen.1005573.s006.xlsx-Sup5_discovery_JPS-Unnamed_4
Caption: In these 18 genes 182 tag SNPs were available in JPS (Table 4 and **S3 Table**)  List of SNPs analyzed in discovery phase in JPS.(XLSX)  Click here for additional data file
Genes (18): APOB, CDKN2A, CDKN2B, FTO, GCK, HNF1A, HNF1B, HNF4A, IGF1, IRS1, LPL, MC4R, MTHFR, POMC, PPARG, PSRC1, TCF7L2, TUB

Column: pgen.1005573.s007.xlsx-Sup6_replication_and_meta-Unnamed_1
Caption: in the JPS were moved forward for replication in the 3 other family studies (**S6 Table**)  Replication and meta-analysis results for 30 SNPs identified in JPS.(XLSX)  Click here for additional data file
Genes (11): APOB, HNF1A, HNF1B, HNF4A, LPL, MC4R, MTHFR, POMC, PSRC1, TCF7L2, TUB

Column: pgen.1005573.s002.xlsx-Sup1_Genes-Unnamed_1
Caption: and 182 tag SNPs selected for this analysis in JPS are presented in the **S1**  Genes identified in GWAS of CMR traits and available in JPS.(XLSX)  Click here for additional data file
Genes (17): APOB, CDKN2A, CDKN2B, FTO, GCK, HNF1B, HNF4A, IGF1, IRS1, LPL, MC4R, MTHFR, POMC, PPARG, PSRC1, TCF7L2, TUB
